Source: Rummagene, which extracts columns of genes from supplementary tables. Genes are given as human symbols even where the study used another organism, and not in the table's order.

Genes (5): NPC1L1, LDLR, BCL2A1, PCSK9, HMGCR
Column: BCP-89-2992-s001.pdf-45-Unnamed_0

Paper: PMC10952153
